Paper: PMC11586319
Gene lists read by software from the paper's tables and supplementary files (Rummagene). Names were converted to human gene symbols, whatever the organism studied; row order is not kept.

Column: 12672_2024_1538_MOESM2_ESM.xlsx-S5_RNA-Sequencing-Unnamed_0
Genes (1032): A1CF, ABCB1, ABI2, ABLIM1, ABRACL, ABRAXAS1, ABTB2, ACAD11, ACBD5, ACOT13, ACSL1, ACSL3, ACTL8, ACTR2, ACVR1, ACVR2B, ADAM19, ADAM23, ADAMTS4, ADAMTSL2, ADAMTSL4, ADAP1, ADAT2, ADCY3, ADD1, ADH5, ADM, ADRA1B, AFAP1L2, AFF4, AGMAT, AGPAT5, AGR2, AK3, AK4, AKAP12, AKAP7, AKR1C2, AKR1C4, ALCAM, ALDH5A1, ALS2, ALS2CL, ANAPC4, ANGPT1, ANGPT2, ANKMY1, ANKMY2, ANKRD1, ANKRD18A, ANKRD33B, ANKS6, ANKZF1, ANO9, ANTXR1, ANTXR2, ANXA3, ANXA4, ANXA9, AOX1, AP3M2, APBA1, APH1A, APOD, ARAP3, ARF5, ARFGEF3, ARFIP1, ARHGAP1, ARHGAP22, ARHGAP25, ARHGEF10L, ARHGEF16, ARHGEF38, ARL14, ARL4C, ARL6IP5, ARL8A, ARMC9, ARPC2, ARSJ, ASB4, ASF1A, ASNS, ASNSD1, ATE1, ATF3, ATG16L1, ATL2, ATP5MC3, ATP6V0A4, ATP6V0E1, ATP6V1B1, ATP8A1, ATXN7L2, AURKAIP1, AUTS2, AZGP1, B3GALT2, B4GALT4, BAIAP2L1, BAMBI, BCL2L15, BCL6, BEND6, BGLAP, BLOC1S4, BLTP3A, BLVRA, BNIP3L, BRF2, BRI3, BTBD16, BTF3L4, BTG2, BTN3A3, BZW1, C10orf95, C1orf116, C1orf198, C1orf21, C1orf35, C3orf18, C5, C5orf15, C7, C9orf152, C9orf72, CA2, CACNA1E, CACNA2D1, CAD, CADPS2, CALCRL, CALHM3, CAMK1D, CAMK2N1, CAMKV, CAPN10, CAPRIN1, CARD9, CASP6, CASP8, CAV1, CCDC12, CCDC126, CCDC148, CCDC183, CCDC34, CCDC6, CCDC69, CCDC71L, CCDC85B, CCL20, CCL24, CCNG2, CCNI, CCNJL, CCNL2, CCNYL1, CCT4, CCT5, CCZ1, CD151, CD58, CD83, CDA, CDC25C, CDCA5, CDH23, CDHR1, CDK9, CDKAL1, CDKN1A, CENPA, CENPU, CEP19, CFH, CGREF1, CHAC2, CHDH, CHI3L1, CHL1, CHLSN, CHMP5, CHPF, CHRD, CHRND, CIAO1, CKS1B, CLDN1, CLDN4, CLDND1, CLGN, CLIC1, CLIP4, CLRN3, CLSTN2, CLU, CMBL, CMSS1, CNGA1, CNIH3, CNIH4, CNKSR1, CNPY3, CNPY4, COBL, COBLL1, COL13A1, COL17A1, COL5A1, COLEC10, COPS6, COPS7B, COX7C, CPA4, CPA6, CPE, CPLX2, CPZ, CRABP2, CREB1, CRELD1, CRIPTO, CRISPLD1, CRTAP, CSRNP3, CTAGE4, CTAGE9, CTHRC1, CTLA4, CTSB, CTSD, CUL3, CUL7, CXCL1, CXCL3, CXCL6, CXCL8, CXCR2, CXCR4, CYP51A1, CYSTM1, DAB2, DAP, DCAF16, DDR1, DEAF1, DECR1, DEF6, DENND2C, DEPDC7, DIPK1B, DIRAS2, DIS3L2, DISC1, DISP1, DKK2, DKK4, DLX2, DMAP1, DNAH1, DNAJA1, DNAJB2, DNAJB5, DNAJB6, DNAJC13, DNAJC2, DNAJC6, DNMBP, DNMT3A, DOCK7, DOK7, DUSP4, DUSP5, DYNC1I1, DYNC1I2, DYNLT1, DYRK3, E2F2, EBF1, ECEL1, ECM1, EDAR, EDEM3, EFNA1, EFR3B, EGFR, EHD1, EHHADH, EIF2B5, EIF4E3, EIF4EBP1, ELF3, ELOVL7, EML3, ENC1, ENPP1, ENTPD1, ENTPD2, ENTPD8, EPB41L2, EPB41L4B, EPCAM, EPHA2, EPHA3, EPHA4, EPS8L2, EPS8L3, ERAP1, ERC2, ERRFI1, ESCO2, ETNK2, F13A1, F2R, FADS2, FADS3, FAM111B, FAM13A, FAM13C, FAM171A1, FAM171B, FAM221A, FAM24B, FAM78A, FANCF, FAXC, FBLIM1, FBXL4, FBXO36, FBXW5, FEM1C, FGD5, FGFR4, FGL2, FHDC1, FHL2, FKBP1B, FKBP7, FKBP9, FNBP1, FNBP1L, FNDC4, FOXD1, FOXD2, FREM1, FRK, FRMD4A, FTH1, FUOM, FZD1, FZD5, FZD7, GAB1, GABRD, GAD1, GADD45A, GADD45G, GALNT2, GALNT5, GBE1, GBX2, GCFC2, GCG, GCNT2, GEMIN5, GGCT, GGCX, GGH, GLCCI1, GLUL, GM2A, GMNN, GNE, GNG4, GNG5, GNGT1, GOLT1A, GPER1, GPR155, GPR52, GPX8, GRAMD2B, GRB10, GRIK2, GRPEL1, GSN, GSTO1, GTF2IRD1, GTF3C3, GULP1, H2AC15, H2BC14, HACD1, HAS2, HBE1, HCN1, HDAC4, HDAC9, HDHD3, HECTD2, HECTD3, HES2, HEY1, HEY2, HGD, HIBCH, HIPK2, HJURP, HK1, HK2, HKDC1, HMCN1, HMGCL, HMGCR, HNF4G, HPDL, HSPG2, HUS1B, HYCC1, ID2, ID3, IDI1, IER5L, IFI16, IFIH1, IFT22, IFT54, IFT57, IFT70B, IGFBP3, IGFBP5, IGFN1, IGSF11, IGSF8, IGSF9, IL17RB, IL17RD, IL20RB, IL31RA, IL6ST, INAVA, INPP5D, INSIG1, IQGAP2, IRAK2, IRS1, ITGA1, ITGA10, ITGA2, ITGA6, ITGAV, ITGB8, ITM2C, ITPKB, JARID2, JAZF1, JMY, KANSL1L, KBTBD2, KCNF1, KCNH2, KCNH8, KCNJ10, KDM1B, KDM4A, KDM5B, KIF3C, KIFAP3, KLHDC9, KLHL32, KLHL5, LAD1, LAMB1, LAMB3, LAMC1, LAMC2, LAMC3, LAPTM4A, LARGE2, LAT2, LCE1C, LEPR, LFNG, LIMK1, LIPH, LIX1L, LMAN2L, LNX1, LRBA, LRP8, LRRC42, LRRFIP1, LTAP1, LTBP1, LUC7L2, LURAP1, LURAP1L, LUZP1, LY96, LYN, LZTFL1, MACROH2A2, MAD2L1BP, MAGOH, MALL, MAN2A1, MANEA, MANEAL, MAP3K4, MAP3K7, MAP7, MAPK13, MAPK8IP1, MARVELD2, MAST4, MATN3, MBLAC2, MCM7, MCMBP, MCTP1, MDFI, MDGA1, MDN1, MERTK, MEST, METTL21A, MFSD1, MGAT4A, MGAT4B, MICA, MICAL1, MITF, MKRN1, MLXIPL, MOB4, MOGAT3, MORN2, MPZL1, MRAS, MRFAP1, MROH1, MRPL15, MRPL36, MRPL44, MRPS18A, MSRA, MSRB2, MST1R, MSTO1, MSX2, MTA2, MTBP, MTCL3, MTFR1L, MTHFD2, MTIF2, MTPN, MTREX, MTRF1L, MUTYH, MYB, MYCL, MYLK, MYO10, MYRIP, NABP1, NAV2, NBEAL2, NBPF1, NCR3LG1, NDFIP1, NDRG1, NDUFA8, NDUFAF4, NDUFC1, NDUFS1, NEBL, NEDD9, NES, NEXN, NFXL1, NFYA, NGLY1, NIF3L1, NIPAL1, NKD2, NKTR, NMNAT1, NMNAT3, NOL7, NOTCH1, NOXA1, NR2F1, NR5A2, NREP, NRG2, NRN1, NRP2, NT5DC2, NUAK2, NUCLEOLIN, NUDC, NXPE3, OAT, OBSCN, OBSL1, OCIAD2, ODC1, OGDH, OGDHL, OLA1, OLFM1, OLFML3, OR2A42, OR51B4, OR51B5, OR6A2, ORC1, ORMDL1, OSBPL6, OSCP1, OSGEPL1, OTUD7B, OXR1, P3H2, PAIP2, PANK1, PANK4, PAQR7, PARP10, PARP12, PBX1, PCBD1, PCDH18, PCDHB12, PCDHB16, PCSK5, PDE5A, PDE6D, PDIK1L, PDK4, PDLIM4, PDZD8, PECR, PELO, PEX16, PFDN1, PGAP1, PGGT1B, PHACTR2, PHC2, PHGDH, PI4K2A, PIAS3, PIK3CD, PIK3R3, PKP3, PLA1A, PLA2G4A, PLA2G7, PLAU, PLEKHA1, PLEKHA2, PLEKHA6, PLEKHA7, PLEKHM3, PLEKHO1, PLIN2, PLOD1, PLXNA2, PMS2, PNLIP, PNPLA2, PNPLA7, POLR1E, POLR3G, PPARD, PPARG, PPARGC1A, PPIL1, PPM1L, PPP1R14C, PPP1R3B, PPP2R3A, PPP2R5B, PPP3CB, PPT1, PRDM8, PRDX5, PRF1, PRKACB, PRKAR2B, PRKCQ, PROX1, PRP4K, PRSS3, PSAP, PSAT1, PSD3, PSIP1, PSMB8, PSMC3, PSMD2, PSMG3, PSORS1C1, PSPH, PSRC1, PTBP3, PTDSS1, PTGES2, PTPN14, PTPN22, PTPN23, PTPRE, PTPRK, PXDC1, PXK, QPCT, RAB11FIP2, RAB17, RAB18, RAB1A, RAB32, RAB42, RABGAP1L, RAC1, RAI14, RANBP17, RAP1A, RASGEF1B, RASGRF2, RASL11B, RASSF7, RAVER2, RBM34, RBM47, RBMXL1, RBP1, RBPMS, RGL1, RGPD1, RGPD2, RGS10, RHBDD2, RHOQ, RHOU, RIGI, RIMKLA, RIMS1, RIMS3, RNF146, RNF148, RNF168, RNF170, RNF217, RNH1, RNPC3, RNPEP, RORC, RPL26L1, RPL34, RPL37A, RPL5, RPS14, RRAGC, RRAGD, RRP8, RTKN, RUNX3, RUSC1, RUSC2, RYK, S100A1, S100A14, S100A3, S100PBP, SACK1H, SAP30L, SATB1, SATB2, SBF2, SBSPON, SCAP, SCD, SCD5, SCOC, SDCBP, SEL1L3, SELENOP, SEMA3B, SEMA3C, SEMA3F, SEMA4F, SERF1A, SERINC2, SERINC5, SERPINB1, SERPINB6, SERPINE1, SERPINI1, SETX, SF3A3, SGMS1, SH3BP4, SH3TC2, SH3YL1, SHB, SHISA4, SIPA1L2, SLC12A8, SLC22A15, SLC22A5, SLC25A24, SLC26A2, SLC26A9, SLC29A1, SLC29A4, SLC2A12, SLC2A6, SLC35B4, SLC39A1, SLC39A10, SLC3A2, SLC4A7, SLC6A6, SLC7A11, SLC7A2, SLC9B2, SLCO5A1, SMARCA5, SMN1, SMN2, SMO, SMYD2, SNCG, SNX18, SNX24, SOSTDC1, SOX13, SOX2, SP3, SP5, SP8, SPATA6L, SPC25, SPDYC, SPEG, SPIN1, SPINK6, SPRR2G, SPRY1, SPSB1, SQLE, SRD5A1, SRSF10, SSU72, ST18, STAM2, STAMBPL1, STARD4, STAT1, STEAP1, STEAP2, STEAP3, STK17A, STK25, STK39, STOX2, STRADB, STYXL1, SUMF2, SUMO1, SUSD4, SVIP, SWAP70, SWI5, SYBU, SYDE2, SYNJ2, SYPL1, SYPL2, SYT7, SYTL1, TADA3, TAF13, TARBP1, TARS2, TBC1D14, TBCE, TCF7L1, TCF7L2, TEAD3, TFAM, TFCP2L1, TFG, TFPI, TGFA, TGFB2, TGFBR2, TGFBRAP1, THPO, TIMM10, TINAGL1, TLR3, TM2D2, TM4SF19, TMBIM1, TMED9, TMEFF1, TMEM132A, TMEM139, TMEM150A, TMEM156, TMEM163, TMEM170B, TMEM171, TMEM176B, TMEM178A, TMEM181, TMEM184A, TMEM198, TMEM237, TMEM45A, TMEM70, TMEM81, TMEM9, TNFRSF10D, TNFRSF18, TNFRSF1B, TNIK, TNNT2, TNS1, TOMM6, TPD52, TPD52L1, TPK1, TPST1, TRAF3IP2, TRAF5, TRIB1, TRIB2, TRIM14, TRIM2, TRIM4, TRIM44, TRNP1, TRPC1, TRPM8, TRPT1, TSNARE1, TSTD1, TTC14, TTC17, TTC39B, TTLL11, TTLL4, TTPA, TUBB2B, TUFT1, TYW1B, UBA5, UBAP2, UBE2E3, UBTD1, UGDH, UGT8, ULBP1, ULBP2, USP40, UST, VAMP8, VASH2, VAV2, VIL1, VOPP1, VPS26A, VPS37D, VPS72, VWDE, WARS2, WFS1, WLS, WNT16, WWC1, XCL2, XKR8, XPNPEP1, YARS1, YPEL4, YPEL5, ZBED8L, ZBTB10, ZC3H3, ZC3H6, ZCCHC17, ZCCHC24, ZDBF2, ZDHHC4, ZEB1, ZFAND5, ZFP36L2, ZFP62, ZFYVE28, ZMYM4, ZNF138, ZNF165, ZNF169, ZNF3, ZNF33B, ZNF37A, ZNF425, ZNF451, ZNF462, ZNF512, ZNF589, ZNF608, ZNF618, ZNF658, ZNF691, ZNF692, ZNF7, ZNF721, ZNF736, ZNG1A, ZNG1C, ZNG1F, ZP3, ZSCAN9, ZYX

Column: 12672_2024_1538_MOESM2_ESM.xlsx-S5_RNA-Sequencing-Unnamed_1
Genes (1030): A1CF, ABCB1, ABI2, ABLIM1, ABRACL, ABRAXAS1, ABTB2, ACAD11, ACBD5, ACOT13, ACSL1, ACSL3, ACTL8, ACTR2, ACVR1, ACVR2B, ADAM19, ADAM23, ADAMTS4, ADAMTSL2, ADAMTSL4, ADAP1, ADAT2, ADCY3, ADD1, ADH5, ADM, ADRA1B, AFAP1L2, AFF4, AGMAT, AGPAT5, AGR2, AK3, AK4, AKAP12, AKAP7, AKR1C2, AKR1C4, ALCAM, ALDH5A1, ALS2, ALS2CL, ANAPC4, ANGPT1, ANGPT2, ANKMY1, ANKMY2, ANKRD1, ANKRD18A, ANKRD33B, ANKS6, ANKZF1, ANO9, ANTXR1, ANTXR2, ANXA3, ANXA4, ANXA9, AOX1, AP3M2, APBA1, APH1A, APOD, ARAP3, ARF5, ARFGEF3, ARFIP1, ARHGAP1, ARHGAP22, ARHGAP25, ARHGEF10L, ARHGEF16, ARHGEF38, ARL14, ARL4C, ARL6IP5, ARL8A, ARMC9, ARPC2, ARSJ, ASB4, ASF1A, ASNS, ASNSD1, ATE1, ATF3, ATG16L1, ATL2, ATP5MC3, ATP6V0A4, ATP6V0E1, ATP6V1B1, ATP8A1, ATXN7L2, AURKAIP1, AUTS2, AZGP1, B3GALT2, B4GALT4, BAIAP2L1, BAMBI, BCL2L15, BCL6, BEND6, BGLAP, BLOC1S4, BLTP3A, BLVRA, BNIP3L, BRF2, BRI3, BTBD16, BTF3L4, BTG2, BTN3A3, BZW1, C10orf95, C1orf116, C1orf198, C1orf21, C1orf35, C3orf18, C5, C5orf15, C7, C9orf152, C9orf72, CA2, CACNA1E, CACNA2D1, CAD, CADPS2, CALCRL, CALHM3, CAMK1D, CAMK2N1, CAMKV, CAPN10, CAPRIN1, CARD9, CASP6, CASP8, CAV1, CCDC12, CCDC126, CCDC148, CCDC183, CCDC34, CCDC6, CCDC69, CCDC71L, CCDC85B, CCL20, CCL24, CCNG2, CCNI, CCNJL, CCNL2, CCNYL1, CCT4, CCT5, CCZ1, CD151, CD58, CD83, CDA, CDC25C, CDCA5, CDH23, CDHR1, CDK9, CDKAL1, CDKN1A, CENPA, CENPU, CEP19, CFH, CGREF1, CHAC2, CHDH, CHI3L1, CHL1, CHLSN, CHMP5, CHPF, CHRD, CHRND, CIAO1, CKS1B, CLDN1, CLDN4, CLDND1, CLGN, CLIC1, CLIP4, CLRN3, CLSTN2, CLU, CMBL, CMSS1, CNGA1, CNIH3, CNIH4, CNKSR1, CNPY3, CNPY4, COBL, COBLL1, COL13A1, COL17A1, COL5A1, COLEC10, COPS6, COPS7B, COX7C, CPA4, CPA6, CPE, CPLX2, CPZ, CRABP2, CREB1, CRELD1, CRIPTO, CRISPLD1, CRTAP, CSRNP3, CTAGE4, CTAGE9, CTHRC1, CTLA4, CTSB, CTSD, CUL3, CUL7, CXCL1, CXCL3, CXCL6, CXCL8, CXCR2, CXCR4, CYP51A1, CYSTM1, DAB2, DAP, DCAF16, DDR1, DEAF1, DECR1, DEF6, DENND2C, DEPDC7, DIPK1B, DIRAS2, DIS3L2, DISC1, DISP1, DKK2, DKK4, DLX2, DMAP1, DNAH1, DNAJA1, DNAJB2, DNAJB5, DNAJB6, DNAJC13, DNAJC2, DNAJC6, DNMBP, DNMT3A, DOCK7, DOK7, DUSP4, DUSP5, DYNC1I1, DYNC1I2, DYNLT1, DYRK3, E2F2, EBF1, ECEL1, ECM1, EDAR, EDEM3, EFNA1, EFR3B, EGFR, EHD1, EHHADH, EIF2B5, EIF4E3, EIF4EBP1, ELF3, ELOVL7, EML3, ENC1, ENPP1, ENTPD1, ENTPD2, ENTPD8, EPB41L2, EPB41L4B, EPCAM, EPHA2, EPHA3, EPHA4, EPS8L2, EPS8L3, ERAP1, ERC2, ERRFI1, ESCO2, ETNK2, F13A1, F2R, FADS2, FADS3, FAM111B, FAM13A, FAM13C, FAM171A1, FAM171B, FAM221A, FAM24B, FAM78A, FANCF, FAXC, FBLIM1, FBXL4, FBXO36, FBXW5, FEM1C, FGD5, FGFR4, FGL2, FHDC1, FHL2, FKBP1B, FKBP7, FKBP9, FNBP1, FNBP1L, FNDC4, FOXD1, FOXD2, FREM1, FRK, FRMD4A, FTH1, FUOM, FZD1, FZD5, FZD7, GAB1, GABRD, GAD1, GADD45A, GADD45G, GALNT2, GALNT5, GBE1, GBX2, GCFC2, GCG, GCNT2, GEMIN5, GGCT, GGCX, GGH, GLCCI1, GLUL, GM2A, GMNN, GNE, GNG4, GNG5, GNGT1, GOLT1A, GPER1, GPR155, GPR52, GPX8, GRAMD2B, GRB10, GRIK2, GRPEL1, GSN, GSTO1, GTF2IRD1, GTF3C3, GULP1, H2AC15, H2BC14, HACD1, HAS2, HBE1, HCN1, HDAC4, HDAC9, HDHD3, HECTD2, HECTD3, HES2, HEY1, HEY2, HGD, HIBCH, HIPK2, HJURP, HK1, HK2, HKDC1, HMCN1, HMGCL, HMGCR, HNF4G, HPDL, HSPG2, HUS1B, HYCC1, ID2, ID3, IDI1, IER5L, IFI16, IFIH1, IFT22, IFT54, IFT57, IGFBP3, IGFBP5, IGFN1, IGSF11, IGSF8, IGSF9, IL17RB, IL17RD, IL20RB, IL31RA, IL6ST, INAVA, INPP5D, INSIG1, IQGAP2, IRAK2, IRS1, ITGA1, ITGA10, ITGA2, ITGA6, ITGAV, ITGB8, ITM2C, ITPKB, JARID2, JAZF1, JMY, KANSL1L, KBTBD2, KCNF1, KCNH2, KCNH8, KCNJ10, KDM1B, KDM4A, KDM5B, KIF3C, KIFAP3, KLHDC9, KLHL32, KLHL5, LAD1, LAMB1, LAMB3, LAMC1, LAMC2, LAMC3, LAPTM4A, LARGE2, LAT2, LCE1C, LEPR, LFNG, LIMK1, LIPH, LIX1L, LMAN2L, LNX1, LRBA, LRP8, LRRC42, LRRFIP1, LTAP1, LTBP1, LUC7L2, LURAP1, LURAP1L, LUZP1, LY96, LYN, LZTFL1, MACROH2A2, MAD2L1BP, MAGOH, MALL, MAN2A1, MANEA, MANEAL, MAP3K4, MAP3K7, MAP7, MAPK13, MAPK8IP1, MARVELD2, MAST4, MATN3, MBLAC2, MCM7, MCMBP, MCTP1, MDFI, MDGA1, MDN1, MERTK, MEST, METTL21A, MFSD1, MGAT4A, MGAT4B, MICA, MICAL1, MITF, MKRN1, MLXIPL, MOB4, MOGAT3, MORN2, MPZL1, MRAS, MRFAP1, MROH1, MRPL15, MRPL36, MRPL44, MRPS18A, MSRA, MSRB2, MST1R, MSTO1, MSX2, MTA2, MTBP, MTCL3, MTFR1L, MTHFD2, MTIF2, MTPN, MTREX, MTRF1L, MUTYH, MYB, MYCL, MYLK, MYO10, MYRIP, NABP1, NAV2, NBEAL2, NBPF1, NCR3LG1, NDFIP1, NDRG1, NDUFA8, NDUFAF4, NDUFC1, NDUFS1, NEBL, NEDD9, NES, NEXN, NFXL1, NFYA, NGLY1, NIF3L1, NIPAL1, NKD2, NKTR, NMNAT1, NMNAT3, NOL7, NOTCH1, NOXA1, NR2F1, NR5A2, NREP, NRG2, NRN1, NRP2, NT5DC2, NUAK2, NUCLEOLIN, NUDC, NXPE3, OAT, OBSCN, OBSL1, OCIAD2, ODC1, OGDH, OGDHL, OLA1, OLFM1, OLFML3, OR2A42, OR51B4, OR51B5, OR6A2, ORC1, ORMDL1, OSBPL6, OSCP1, OSGEPL1, OTUD7B, OXR1, P3H2, PAIP2, PANK1, PANK4, PAQR7, PARP10, PARP12, PBX1, PCBD1, PCDH18, PCDHB12, PCDHB16, PCSK5, PDE5A, PDE6D, PDIK1L, PDK4, PDLIM4, PDZD8, PECR, PELO, PEX16, PFDN1, PGAP1, PGGT1B, PHACTR2, PHC2, PHGDH, PI4K2A, PIAS3, PIK3CD, PIK3R3, PKP3, PLA1A, PLA2G4A, PLA2G7, PLAU, PLEKHA1, PLEKHA2, PLEKHA6, PLEKHA7, PLEKHM3, PLEKHO1, PLIN2, PLOD1, PLXNA2, PMS2, PNLIP, PNPLA2, PNPLA7, POLR1E, POLR3G, PPARD, PPARG, PPARGC1A, PPIL1, PPM1L, PPP1R14C, PPP1R3B, PPP2R3A, PPP2R5B, PPP3CB, PPT1, PRDM8, PRDX5, PRF1, PRKACB, PRKAR2B, PRKCQ, PROX1, PRP4K, PRSS3, PSAP, PSAT1, PSD3, PSIP1, PSMB8, PSMC3, PSMD2, PSMG3, PSORS1C1, PSPH, PSRC1, PTBP3, PTDSS1, PTGES2, PTPN14, PTPN22, PTPN23, PTPRE, PTPRK, PXDC1, PXK, QPCT, RAB11FIP2, RAB17, RAB18, RAB1A, RAB32, RAB42, RABGAP1L, RAC1, RAI14, RANBP17, RAP1A, RASGEF1B, RASGRF2, RASL11B, RASSF7, RAVER2, RBM34, RBM47, RBMXL1, RBP1, RBPMS, RGL1, RGPD1, RGPD2, RGS10, RHBDD2, RHOQ, RHOU, RIGI, RIMKLA, RIMS1, RIMS3, RNF146, RNF148, RNF168, RNF170, RNF217, RNH1, RNPC3, RNPEP, RORC, RPL26L1, RPL34, RPL37A, RPL5, RPS14, RRAGC, RRAGD, RRP8, RTKN, RUNX3, RUSC1, RUSC2, RYK, S100A1, S100A14, S100A3, S100PBP, SACK1H, SAP30L, SATB1, SATB2, SBF2, SBSPON, SCAP, SCD, SCD5, SCOC, SDCBP, SEL1L3, SELENOP, SEMA3B, SEMA3C, SEMA3F, SEMA4F, SERF1A, SERINC2, SERINC5, SERPINB1, SERPINB6, SERPINE1, SERPINI1, SETX, SF3A3, SGMS1, SH3BP4, SH3TC2, SH3YL1, SHB, SHISA4, SIPA1L2, SLC12A8, SLC22A15, SLC22A5, SLC25A24, SLC26A2, SLC26A9, SLC29A1, SLC29A4, SLC2A12, SLC2A6, SLC35B4, SLC39A1, SLC39A10, SLC3A2, SLC4A7, SLC6A6, SLC7A11, SLC7A2, SLC9B2, SLCO5A1, SMARCA5, SMN1, SMN2, SMO, SMYD2, SNCG, SNX18, SNX24, SOSTDC1, SOX13, SOX2, SP3, SP5, SP8, SPATA6L, SPC25, SPDYC, SPEG, SPIN1, SPINK6, SPRR2G, SPRY1, SPSB1, SQLE, SRD5A1, SRSF10, SSU72, ST18, STAM2, STAMBPL1, STARD4, STAT1, STEAP1, STEAP2, STEAP3, STK17A, STK25, STK39, STOX2, STRADB, STYXL1, SUMF2, SUMO1, SUSD4, SVIP, SWAP70, SWI5, SYBU, SYDE2, SYNJ2, SYPL1, SYPL2, SYT7, SYTL1, TADA3, TAF13, TARBP1, TARS2, TBC1D14, TBCE, TCF7L1, TCF7L2, TEAD3, TFAM, TFCP2L1, TFG, TFPI, TGFA, TGFB2, TGFBR2, TGFBRAP1, THPO, TIMM10, TINAGL1, TLR3, TM2D2, TM4SF19, TMBIM1, TMED9, TMEFF1, TMEM132A, TMEM139, TMEM150A, TMEM156, TMEM163, TMEM170B, TMEM171, TMEM176B, TMEM178A, TMEM181, TMEM184A, TMEM198, TMEM237, TMEM45A, TMEM70, TMEM81, TMEM9, TNFRSF10D, TNFRSF18, TNFRSF1B, TNIK, TNNT2, TNS1, TOMM6, TPD52, TPD52L1, TPK1, TPST1, TRAF3IP2, TRAF5, TRIB1, TRIB2, TRIM14, TRIM2, TRIM4, TRIM44, TRNP1, TRPC1, TRPM8, TRPT1, TSNARE1, TSTD1, TTC14, TTC17, TTC39B, TTLL11, TTLL4, TTPA, TUBB2B, TUFT1, TYW1B, UBA5, UBAP2, UBE2E3, UBTD1, UGDH, UGT8, ULBP1, ULBP2, USP40, UST, VAMP8, VASH2, VAV2, VIL1, VOPP1, VPS26A, VPS37D, VPS72, VWDE, WARS2, WFS1, WLS, WNT16, WWC1, XCL2, XKR8, XPNPEP1, YARS1, YPEL4, YPEL5, ZBED8L, ZBTB10, ZC3H3, ZC3H6, ZCCHC17, ZCCHC24, ZDBF2, ZDHHC4, ZEB1, ZFAND5, ZFP36L2, ZFP62, ZFYVE28, ZMYM4, ZNF138, ZNF165, ZNF169, ZNF3, ZNF33B, ZNF37A, ZNF425, ZNF451, ZNF462, ZNF512, ZNF589, ZNF608, ZNF618, ZNF658, ZNF691, ZNF692, ZNF7, ZNF721, ZNF736, ZNG1A, ZNG1F, ZP3, ZSCAN9, ZYX
